Source: Rummagene, which extracts columns of genes from supplementary tables. Genes are given as human symbols even where the study used another organism, and not in the table's order.

Genes (1048): EPHA5 STIP1 IL17RB ICOSLG ENPP7 MMP16 ARID3A CHST2 CXCL11 RAC1 SAA1 TNNI3 HS6ST1 SGTA PRDX5 NTN4 NID2 XRCC6 EPS15L1 PARK7 ACP5 HNRNPAB DKK4 KREMEN2 FGF4 GFRA2 AHSG MMP1 IGF1 GAPDH ENTPD5 F5 PRSS2 DYRK3 KYNU IL2RG DPP7 KLK8 HMGB1 RETN KLKB1 TIMP3 NCK1 TGFBR3 ACVRL1 MICA ADAM12 SYNCRIP IL18BP CD27 SEZ6L2 CAMK2B TK1 FYN BMP1 IL33R SEMA3A PLA2G2E GDI2 CFH EPOR VTA1 PLAT MAPK9 ULBP2 IL16 BOC LYZ RPS7 LRIG3 PRDX6 ACAN LAYN TNFRSF4 DYNLRB1 CHIT1 EDAR RB1 ESM1 WNT7A SCT DBNL SERPINA1 KRAS PIGR SPARCL1 ENG BMPR2 TNFRSF1A NTRK2 CCDC80 MB ANGPT2 AIMP1 IL2RA CA13 CST6 CCL11 MMP10 STC1 XPNPEP1 SPTAN1 CFC1 IL36R CLEC1B A2M PECAM1 ICOS PDCD1LG2 TNFRSF18 VIP CD70 POSTN FCAR ICAM1 KLRF1 C3 BMP6 PLAUR BSG GP1BA MICB IL19 MET H2AZ1 CCL17 DDX19B CTSS KAT6A L1CAM PTPN6 NTRK1 FGF5 SPHK2 PRKCB COLEC11 CXCL10 CCL24 RARRES2 IL7 IL4R IGF2R TXNDC12 CCL23 DYNLL1 AK1 TOP1 CFHR5 EIF4G2 SRC FASLG SIGLEC6 IL1R1 EPHB6 BCL2L1 CCL21 PRTN3 SERPINA7 COL23A1 RET CXCL6 CTLA4 FLT3LG ECM1 BMP7 ENTPD3 CXCL16 LCMT1 PRKACA GSTA3 CCL5 WFIKKN1 KIRREL3 PES1 LGALS8 GPC3 F3 MDM2 FABP5 CD300C CA2 CPE CST3 F11 CASP3 CCN2 GCKR FCGR2A UFM1 ICAM3 RTN4R NR1D1 NACA POMC CXCL8 BCAR3 SOD1 GZMB SIGLEC9 CAPG GREM1 PPP3R1 SORCS2 CXCL12 FGF10 TNC KNG1 BCAN TEK LY9 TNFRSF1B C2 PON1 OCIAD1 HPX LCK RBM39 EDA2R CA4 TNFRSF25 CD209 SERPINA6 PRL EPHA10 IMPDH2 CPNE1 OSM CCL25 CBX5 TPI1 MATN2 C1R RPS27A LIFR HRG NBL1 CCL19 NME1 CYP3A4 ZAP70 CST5 IL37 TBP TPM2 OLFM4 CST7 IL22RA2 ANP32B CA10 PAK6 RELT COL8A1 EIF4EBP2 CDON MAPT HINT1 PDIA3 CCL3L1 APOB GRN NAAA IFNA2 NAGK VEGFA FGF12 LRRTM1 SCARF1 FGFR3 EIF4A3 RBP4 CDC42BPB FGF19 LBP TKT HSD17B10 MATN3 PRKCI HJV PLA2G5 FABP3 DHH PRSS22 CCL28 TNFRSF6B CCL3 CXCL13 TMPRSS15 CA9 FCGR1A HNRNPA2B1 DNAJC19 CX3CL1 UFC1 PDE9A ADAMTS15 CA1 IL11RA FUT5 TPT1 EPHA3 EFNA4 BGN ANGPTL3 CHEK1 PRSS3 TGFBR2 BIRC3 PROS1 F7 CD4 MMP14 DPT DLL1 STX1A IL12RB2 FAM107A HCK PCSK9 KLK7 DLL4 C1QBP IL5 APOA1 IL1RAP MFRP IL10 NMT1 GDF9 NLGN4X IGF1R SERPINA5 NTF3 SHH CADM1 PDGFRB LGALS3 GDF5 SIGLEC14 CASP2 RAN KPNB1 EIF5 ACE2 CLU C1S CTSC HAMP B2M NRXN3 FGF16 CTSB PPBP FST CTF1 CDH1 TFPI ABL2 AFM LDHB PTGS2 SERPIND1 DKK3 CASP10 HAVCR2 GFRA1 PGLYRP1 AIP MAPK14 ACVR1B MAP2K4 DKKL1 LEP RSPO2 CD48 JAK2 ACY1 IL6ST SFRP1 PA2G4 PRDX1 FRZB PKM CDH3 SET INSR MDK DDR2 ASGR1 CCL1 KLK5 C5 GNLY PSME3 UNC5C AGER STK16 TNFRSF8 FGF2 IL18R1 IBSP GFRA3 OLR1 LILRB1 NTF4 THBS2 DNAJB1 NSFL1C SHC1 PF4 CDH5 PTPN2 PYY CRP CCL15 TACSTD2 CHRDL1 CA6 PDPK1 IL4 IL2 CCNB1 CD36 NCAM1 NGF CFP RPS6KA5 KPNA2 ERBB3 ERAP1 MAPK13 LY86 NXPH1 FGF1 PRKCG PTN MAP2K2 PTH JAML PI3 BCAM CSF3R FN1 CADM3 NAPA ADAM9 CAMKK1 MMP2 NANOG LYVE1 SLC25A18 FAM107B NCR2 PDE7A SELE TNFRSF14 TNFSF11 CRTAM MIF CSNK2A1 RPS6KA3 MMP8 HMGCR PPIA FGFR4 LTBR PLXNC1 SERPINE1 AREG GP6 PLG CKM KLK3 DSG2 PPID BDNF THBS4 IL3RA IL34 CCL16 BST1 PRKCA ADGRG5 SCGB2A1 KIR3DL2 LRPAP1 OPCML CNTFR LMNB1 KIF23 CHST15 CSK TNFRSF11B CRLF2 LTF FLT4 FGF7 IGFBP1 IL25 TNFRSF12A TNFSF12 IGFBP7 IL20RA RPS3 EREG ENTPD1 KLK14 SELL EPHA2 TYMS MAPK12 STAB2 CLIC1 TYRO3 PSPN IL5RA LGALS2 CRK EFNB3 CNDP2 NAMPT TG MMP7 SERPINA3 S100A9 SHBG TNFRSF13C IGFBP6 CFI CTSH TNFRSF19 NRCAM WFIKKN2 NME2 BMPR1A TNFSF8 MSN AGT SCARF2 MAPK3 IL17D IL13RA1 SBDS EPO CD226 TNFSF13B JAM2 IMPDH1 MASP1 CDH2 PTEN FCGR3B TNFRSF11A GPC5 HMOX2 GZMH SLAMF6 CPB2 IFNL2 PLA2G10 PROK1 GHR IFNG LCN2 CA7 BRF1 SLAMF7 CHST6 PTPN1 TNFSF15 SMPDL3A OMD PSMA1 TIMP1 PAK3 LGMN EPHB4 IL17A FCGR2B ERBB4 ROBO2 FGF23 ALCAM TNF COL18A1 LTA CRISP3 PPIB MAPKAPK3 FCRL3 SLITRK5 TLR2 SNX4 KLK6 PDK1 SERPINA4 CXCL1 ARSA EFNA5 CTSZ SEMA6A CDNF PRKCD DUSP3 BTK COLEC12 MMP9 DIABLO ICAM2 MRC2 PCNA ADIPOQ HDAC8 AMH SOD2 PDE11A IDE MMP12 MSR1 PSMD7 CAMK2A STK17B CSF2 TPM1 TNFAIP6 RTN4 FGF6 PDXP CNTF TNFRSF17 NTRK3 LTA4H IL17RD IGFBP3 FAP NRXN1 CSF1R PDE4D CD200 LIN7B RGMB RASA1 SERPINC1 TGFB1 FGF17 MBD4 SELP CD80 CSF3 VEGFC NOTCH2 IL17B IDUA IL22RA1 ANXA6 MMP3 MAPKAPK5 LGALS3BP IFNGR1 PDE3A BMX ANGPT1 CXCL5 APCS KDR ROR1 PCSK7 GAS1 HIBADH NPPA NCR1 ALPL PLAU HAT1 NOG AZU1 ERP29 ADAMTS13 GDF2 ROBO3 ERBB2 PEBP1 HAPLN1 SCARB2 HP SH2D1A GSN CLEC4M ANXA2 GOT1 CD84 SPARC CTSV WIF1 SEMA3E CD200R1 REN CNTN4 BIRC5 KIR2DL4 CFL1 LSAMP TF SIRT2 CD86 CKB SERPING1 P4HB PSMA2 DDR1 PGF FGF18 ESR1 MPL IL1A PGAM1 NRP1 NUDCD3 ANGPTL4 SPOCK2 IL27RA TNFSF4 AKR1A1 EDA JAG1 SPHK1 PDGFB IL3 CCL2 HNRNPK JAM3 CCL22 HPGD MAP2K1 CCL13 PPA1 LRP8 CST2 MMP17 CTSE CST1 TGFB2 HSD17B1 PAK5 HGF FGFR1 MAPK11 PSME1 GPNMB ADCYAP1 ICAM5 MST1R PPIE CD55 TIE1 PGD APOD PTHLH YES1 FLT3 TNNI2 LRRTM3 CLEC7A LEPR FCN1 CCL18 FER EPHB2 PDE5A SPON1 ING1 PPY MRC1 IL17RC ULBP3 EPHA1 THBS1 EHMT2 MAPK8 FGFR2 MSLN MST1 PIM1 PTK2 PDE2A IL7R CD5L UNC5D XCL1 KLRK1 FGF9 LCORL TNFRSF13B MIA CLEC11A IL20 CCL7 ASAH2 BCL2 TNFSF9 LILRB2 KLK4 GNS F2 HGFAC NID1 LYN NOTCH1 IL17F MPO PLCG1 FGF20 FETUB SERPINE2 PPIF GPT SST APP CD207 METAP2 TGFB3 AGR2 EIF5A IGFBP5 MFGE8 PRKCZ SIGLEC1 GRK2 VCAM1 KLK11 AIF1 IL15RA MEPE LAG3 PRKCQ CCN4 FLRT1 NPPB CTSD CDC37 IL13 TBK1 SFTPD CNTN2 ALB CST4 F9 DSC3 ADAMTS4 GZMA CD163 BMPER TYK2 EEF1B2 MBL2 SERPINF2 ADAMTS1 INHBA PTK6 AGRP ADGRE2 MDH1 TFF3 PRSS27 CYCS CDH12 CRIPTO TPO SPINT1 GSTP1 HSPD1 IL1RAPL2 CAT CHL1 ACP1 CD22 IL17RA CCL4L1 CD40LG RPSA COMMD7 VWF CNTN1 ELANE FGF8 GCG MMEL1 FUT3 IL10RB C6 CSF1 HTRA2 JAG2 IL6R SPOCK1 PDGFC MMP13 FCN3 ECE1 POR ANXA1 TNFRSF10A CKAP2 CMA1 PROC PLA2G1B SSRP1 UBE2L3 DMP1 ARPP19 ANGPT4 FGG BMP10 MED1 KIR3DS1 DSG1 FOLH1 DKK1 SFN IDS APOE CAMK1D MATK PLK1 CCL20 NR3C1 DCTN2 C7 PSMA6 CAMK2D PRSS1 CAST ARTN RGMA ETHE1 ULBP1 PAFAH1B2 CTSA COTL1 GPC2 CDH6 CD33 IL11 IGFBP4 EPB41 IGFBP2 HDGFL2 PDGFA FCER2 NOTCH3 DDC CCL27 ADSL CHEK2 FCN2 PLA2G2A AURKB UBE2N DCN H1-2 CCL8 ESAM CNDP1 TPSG1 ARG1 TNFSF18 HIPK3 MAPKAPK2 HSPA8 BIRC7 LGALS4 CDH15 GRAP2 CCL14 DAPK2 ADAMTS5 TNFSF14 PFDN5 PTPN11 IFNL1 AURKA TIMP2 TPSB2 ITIH4 TNFRSF9 CFB TNFRSF21 RAD51 KIT SPINT2 CNTN5 ESD HSPA1A CDKN1B DCTPP1 UCHL1 BPI PLA2G7 TEC KRT18 F10 KLK13 C9 IL6 LPO BCL2A1 CAMK1 FSTL3 IL12RB1 INS CA3 MAPK1 KLK12 IL18RAP PGK1 AKR7A2 METAP1 ARSB IL22 SKP1 CD274 CALR GPI CTSG PIK3CG GFAP IL23R SLPI ANG ABL1 PAPPA CFD AMN ATP5F1B NCR3 IL1B CMPK1 EGFR UBE2I TGFBI TSLP TGM3 CD109 PRLR HBEGF IL24 SIGLEC7 FGR SNRPF
Column: 41467_2021_27289_MOESM4_ESM.xlsx-SOMAscan-EntrezGeneSymbol; 41467_2021_27289_MOESM4_ESM.xlsx-Hitman_soma_HbA1c-EntrezGeneSymbol; 41467_2021_27289_MOESM4_ESM.xlsx-Hitman_soma_dins030-EntrezGeneSymbol; 41467_2021_27289_MOESM4_ESM.xlsx-Hitman_soma_homair-EntrezGeneSymbol
Caption: Fasting proteomics were profiled at baseline, the 3 month time point, and years 1, **2**  Supplementary Dataset 2

Genes (58): IGFBP2 CNDP1 DLL4 FETUB MMP12 CCL22 IGFBP1 SIGLEC1 SERPINF2 ABL1 CXCL12 CFB OMD C5 ADIPOQ TYK2 APCS INS ASAH2 CFI CKM C1S CA6 ADAMTS15 CRP PGAM1 KIR3DS1 LEP CFL1 CD70 SERPINA3 SERPINA1 SNRPF CDH2 WIF1 PROS1 RARRES2 GPNMB CD84 BIRC5 FGF19 APOE SHBG IBSP GSTP1 ERP29 ESM1 CFH CD36 STX1A ECE1 TFPI ITIH4 GHR SERPIND1 DDR2 CD48 F10
Column: 41467_2021_27289_MOESM4_ESM.xlsx-Soma_sig-EntrezGeneSymbol
Caption: Fasting proteomics were profiled at baseline, the 3 month time point, and years 1, **2**  Supplementary Dataset 2

Genes (11): IGFBP1 IBSP C5 SHBG CNDP1 TYK2 ASAH2 MMP12 CRP OMD FGF19
Column: 41467_2021_27289_MOESM7_ESM.xlsx-fig2a-Target

Genes (18): CRP LEP ADIPOQ FGF19 ASAH2 CNDP1 MMP12 CFL1 GHR C5 SHBG CKM IGFBP2 IBSP IGFBP1 OMD TYK2 INS
Column: 41467_2021_27289_MOESM7_ESM.xlsx-fig2a-EntrezGeneSymbol

Paper: PMC8630169
